Paper: PMC6566669
Gene lists read by software from the paper's tables and supplementary files (Rummagene). Names were converted to human gene symbols, whatever the organism studied; row order is not kept.

Column: nutrients-11-01081.nxml--KEGG
Caption: also investigated. In this pathway, 13 genes were differentially expressed between VitE-NSC-34 and CTR-NSC-34 (**Table 5**)  Statistically significant genes involved in Mitophagy - Animal KEGG pathway with their expression levels in CTR-NSC-34 and VitE-NSC-34, the Fold change computed as the Log2(VitE-NSC-34—CTR-NSC-34), the q value and the name of the gene product in KEGG. The values are rounded to the second decimal digitJNKATF4MFN2UBMIROBECLIN1USP15ATG5TAX1BP1P62NBR1LC3RAB7
Genes (8): ATF4 ATG5 MAP1LC3A MAPK8 MFN2 NBR1 TAX1BP1 USP15
